Paper: PMC7791019
Gene lists read by software from the paper's tables and supplementary files (Rummagene). Names were converted to human gene symbols, whatever the organism studied; row order is not kept.

Column: 41392_2020_382_MOESM2_ESM.xlsx-Sheet1-GeneName
Caption: of EBV integration. The average percentage of EBV sequences in the WGS data was 0.**1**  Supplementary material 1, available online only
Genes (106): AGBL1 AK9 ARMC9 ASTN2 ATP9B B4GALT5 BANK1 BTAF1 C10orf90 C9orf78 CADPS2 CAMTA1 CCDC85A CCNYL1 CDCP1 CDH12 CDHR1 CDK14 CDKL2 CEP170 CEP350 CHRNA5 COL11A1 COL19A1 CPM CTNNA2 CTTN CUX2 DENND4A DGUOK DLGAP3 DMD DPF3 DPYS DPYSL2 EDA EHD3 EPB41L4A EXT1 EYA2 FAM184B GAS2L2 GRM7 GRM8 GTF2IRD1 HOMER1 KCNAB1 KCNAB2 KCNC2 KIAA0040 KLHL13 KLHL3 LTBP1 MAGI2 MAST2 MIP MORC3 MTMR12 N4BP2 NAALADL2 NTM OPN5 PHACTR2 PID1 PITPNM3 PLEC PPP1R12A PRKAR1B PRKCA PTGER3 PTPRG RAB11FIP5 RAB20 RAP1GAP2 RB1 RBBP4 RBFOX1 RBM42 RUNX1 RUNX2 SAMD3 SCAF4 SCARA5 SDCCAG8 SFMBT1 SFT2D2 SH3BP4 SLC12A7 SPECC1 SPIDR STRIP2 TBC1D1 TBC1D22A TBCE TBXAS1 TENM2 TMEM108 TMEM132B TMEM229B TTC19 UBE2D4 USP54 VASP WDFY4 ZGRF1 ZKSCAN5
